Paper: PMC12903956
Source: Rummagene, which extracts columns of genes from supplementary tables. Genes are given as human symbols even where the study used another organism, and not in the table's order.

Column: pyag001.nxml-Table_2-Unnamed_0
Genes (10): ABCB10 ATP11A CAMSAP1 GOLGA3 MGAT5 NSD1 RALGAPA2 RUNX1 SNTB2 VPS13B

Column: 2025_09_09-supplemental_tables_r1_pyag001.xlsx-S8-Gene; 2025_09_09-supplemental_tables_r1_pyag001.xlsx-S9-T8; 2025_09_09-supplemental_tables_r1_pyag001.xlsx-S9-T0
Genes (1878): AAK1 AAR2 ABAT ABCA1 ABCB10 ABCB9 ABCC10 ABCC2 ABCD3 ABCD4 ABCG1 ABHD11 ABHD12 ABHD14A ABHD17A ABHD8 ABI2 ABI3 ABL1 ABLIM1 ABTB2 ACADVL ACAP2 ACBD4 ACCS ACOT7 ACOX3 ACP6 ACSF2 ACSF3 ACSL1 ACSL5 ACTN1 ACTN4 ACTR1B ACTR3B ACVR1 ACVR1B ACVR1C ACVR2A ACYP1 ACYP2 ADA ADAM9 ADAMTS10 ADAP1 ADAP2 ADARB1 ADAT3 ADCK1 ADCK5 ADCY7 ADCY9 ADD1 ADD3 ADK ADPGK ADRM1 ADSL AFF1 AFF3 AFG2A AFG2B AGAP1 AGAP3 AGK AGO1 AGO2 AGO3 AGPAT1 AGPAT3 AGPAT4 AHCTF1 AHCY AHCYL2 AHR AIFM2 AIM2 AK5 AKAP1 AKAP13 AKR1B1 AKT1 AKT3 ALCAM ALDH18A1 ALDH4A1 ALDH5A1 ALG3 ALKBH4 ALPK1 ALPL AMPD2 AMPD3 ANAPC1 ANAPC13 ANGEL1 ANK1 ANKAR ANKH ANKRA2 ANKRD13A ANKRD13C ANKRD16 ANKRD22 ANKRD27 ANKRD36 ANKRD44 ANKRD52 ANKS1A ANO6 ANO9 ANP32A ANXA3 AOAH AP1B1 AP1M1 AP1S1 AP2A1 AP2B1 AP4B1 AP4M1 AP4S1 AP5B1 APC APEH APH1A APH1B APLF APOBEC3A APOLD1 APPL1 AQP10 ARAP1 ARB2A ARF1 ARHGAP1 ARHGAP22 ARHGAP24 ARHGAP26 ARHGAP30 ARHGAP31 ARHGAP9 ARHGEF1 ARHGEF10L ARHGEF40 ARID3B ARID4B ARL4C ARMC1 ARRDC4 ARSG ASCC2 ASGR2 ASH1L ASPSCR1 ASTN2 ATAD2 ATAD2B ATAD3B ATE1 ATF6B ATG14 ATG2B ATG5 ATG7 ATL3 ATM ATOSA ATP10A ATP11A ATP13A3 ATP2A2 ATP2B4 ATP2C1 ATP6V0E2 ATP6V1F ATP8A2 ATXN1 ATXN7L1 AUH AURKAIP1 AUTS2 AXIN1 B3GALT4 B4GALT2 B4GALT6 BAG2 BAG4 BAIAP2 BANP BASP1 BATF3 BAZ1B BAZ2A BBS9 BBX BCAS3 BCL11B BCL2L11 BCL6 BCL7C BCLAF1 BCR BCS1L BDH1 BEND7 BIN1 BLCAP BLM BLMH BLNK BLTP3A BLVRB BMP8B BOLA1 BPGM BRAT1 BRD1 BRD3 BRD8 BRF1 BRIP1 BRPF3 BST1 BTBD3 BTBD9 BTN3A1 BYSL C11orf58 C11orf68 C12orf42 C12orf75 C16orf86 C17orf58 C19orf12 C19orf47 C1orf122 C1orf21 C22orf39 C4orf46 C5AR1 C5AR2 C5orf24 CA4 CACNA1E CACNA1I CACNA2D2 CACNA2D3 CACNA2D4 CACNB3 CACYBP CAMK1D CAMK4 CAMKMT CAMSAP1 CAMSAP2 CAMTA1 CAND1 CANT1 CAPN10 CAPN15 CAPN2 CAPN7 CAPNS1 CARD11 CASP2 CASP4 CASP8 CASZ1 CAT CBFA2T3 CBR3 CCDC102B CCDC106 CCDC12 CCDC141 CCDC186 CCDC50 CCDC71 CCDC85C CCDC88C CCM2 CCND3 CCNF CCNJ CCNL1 CCR7 CCZ1B CD300E CD300LB CD33 CD38 CD5 CD55 CD58 CD72 CD81 CDA CDC25B CDC27 CDC42BPB CDC42EP1 CDC42SE1 CDCA7L CDHR3 CDIP1 CDK10 CDK14 CDK2 CDK5 CDK5R1 CDKAL1 CDR2 CDS2 CDYL CELF2 CELSR1 CELSR2 CELSR3 CENPE CENPT CEP104 CEP128 CEP170B CEP290 CEP57L1 CEP70 CEP89 CEPT1 CERS6 CES1 CFAP36 CFAP58 CFLAR CGGBP1 CHCHD4 CHCHD6 CHD7 CHIT1 CHKA CHLSN CHPT1 CHRNA10 CHST12 CHSY1 CIDEB CIITA CIZ1 CKB CLASP1 CLASP2 CLCN6 CLEC16A CLEC4C CLIC3 CLIC4 CLK2 CLK3 CLOCK CLPTM1L CLSTN3 CLTB CLUH CLYBL CMIP CMPK1 CMTM5 CMTM7 CNIH4 CNNM3 CNNM4 CNOT1 CNOT12 CNOT7 COG2 COIL COL18A1 COL19A1 COMMD1 COMMD7 COMT COPG1 COPG2 COQ4 CORO1A COX7A2L CPAMD8 CPOX CPSF1 CPT1A CR1 CRACR2A CREB3L2 CREB5 CREBRF CRELD2 CRIM1 CROCC CSAD CSGALNACT1 CSNK1A1 CSNK1E CTBP2 CTDSP2 CTIF CTNNA1 CTNNB1 CTNNBIP1 CTNNBL1 CTSB CTTN CTU1 CUL3 CUL9 CUTA CUX1 CYB561 CYB561D2 CYBRD1 CYFIP1 CYFIP2 CYSTM1 CYTH2 CYTH3 D2HGDH DAAM1 DAGLB DAPK1 DBF4 DBNL DCAF16 DCTD DCTN1 DCTN2 DCTN4 DCTN5 DCTPP1 DCUN1D5 DDA1 DDAH2 DDOST DDX10 DDX11 DDX21 DDX24 DDX56 DDX60 DEF6 DENND3 DENND5A DGCR2 DGKA DGKE DGKG DGKQ DHCR7 DHRS7B DHX16 DHX33 DHX38 DHX8 DIAPH1 DIDO1 DIP2A DIP2C DIS3L2 DISC1 DISP1 DLG1 DLGAP4 DLL1 DLST DNA2 DNAJB11 DNAJB5 DNAJC11 DNAJC19 DNAJC7 DNAJC9 DNASE1 DNHD1 DNM1L DNMBP DNMT1 DNTTIP2 DOCK10 DOCK4 DOCK8 DOCK9 DOHH DOT1L DPCD DPH1 DPP8 DPP9 DPY30 DPYD DPYSL2 DRC4 DRC9 DRG1 DSE DST DTX4 DTYMK DUS1L DUSP23 DUSP5 DYM DYRK1B DYSF E2F4 E4F1 EAF1 EARS2 EBF1 ECHDC3 ECSIT EDC3 EEF1D EEF2K EEFSEC EEIG1 EFCAB7 EGLN3 EHD1 EHD4 EHMT1 EHMT2 EID2 EIF1B EIF2AK3 EIF2AK4 EIF2B1 EIF2B3 EIF2S2 EIF3M EIF4E2 EIF4G1 EIF4G2 EIF4H ELF2 ELMO1 ELOVL5 ELP3 ELP4 EMB EMG1 EML3 EML6 EMP3 ENO1 ENTPD4 EP400 EPAS1 EPB41L2 EPG5 EPHA1 EPHA4 EPHB1 EPHX1 EPM2AIP1 EPS15 EPS15L1 EPS8 ERAP1 ERC1 ERCC2 ERCC3 ERGIC1 ERH ERMAP ERMARD ERMP1 ERP44 ETFA ETHE1 ETS1 ETV3 ETV6 EWSR1 EXOC2 EXOC4 EXOC6 EXOC6B EXOSC1 EYA3 F13A1 F2R F5 FADS1 FADS2 FAH FAM107B FAM110B FAM117A FAM13A FAM168A FAM174B FAM204A FAM217B FAM219A FAN1 FANCF FAR2 FASTK FASTKD1 FBF1 FBLN2 FBXL12 FBXL18 FBXL20 FBXO2 FBXO22 FBXO28 FBXO31 FBXO41 FBXW7 FCGBP FCHO2 FERMT3 FES FEZ1 FFAR2 FGD3 FGD4 FGFR1 FGFRL1 FGGY FHDC1 FHIP1B FHIT FKBP14 FKBP5 FKRP FLAD1 FLI1 FLT1 FLYWCH2 FMN1 FMNL1 FMNL2 FMNL3 FNBP4 FNDC3B FOXK1 FOXK2 FOXO3 FRMD3 FRMD4B FRMD8 FUCA1 FUCA2 FURIN FUZ FXYD5 FZD1 G3BP2 GAA GABBR1 GADD45A GAK GAL3ST4 GALC GALK2 GALM GANC GART GATAD2A GATB GATM GBF1 GCLC GCSAML GDAP2 GDI2 GDPD5 GEMIN5 GGA1 GGA3 GGCX GHRL GIMAP1 GIMAP8 GINM1 GINS3 GLB1L GLG1 GLOD4 GLRX GM2A GMCL1 GMDS GMPS GNA13 GNAS GNB1 GOLGA1 GOLGA3 GOLGA7B GOLIM4 GON4L GPATCH8 GPR132 GPR157 GPR18 GPR180 GPR68 GRAMD1B GRAMD1C GRAMD4 GRB10 GRK5 GSE1 GSN GSTO1 GTF2E2 GTF2F2 GTF2H5 GTF2I GTF2IRD2 GTF3C1 GTF3C5 GTPBP1 GTPBP2 GUCD1 HADH HAGH HAPSTR1 HAUS8 HDAC3 HDAC4 HDAC9 HDLBP HEBP1 HEBP2 HECTD4 HECW2 HEG1 HERC2 HERC4 HEXB HIC1 HIPK2 HIVEP1 HIVEP3 HK1 HLA-F HM13 HMBOX1 HMGN1 HNRNPD HNRNPF HNRNPUL1 HOOK2 HOPX HPCAL1 HS2ST1 HSPA1L HSPA9 HSPG2 HTT HYAL3 IBTK ICMT IDE IFFO1 IFRD2 IFT140 IGF1R IGF2BP3 IGFBP3 IGHMBP2 IKBKE IKZF1 IL16 IL6R IMMP2L INCENP INO80D INPP4A INPP4B INPP5A INPP5D INPP5K INSR INTS1 INTS3 INTS6 INTS9 INVS IPPK IQCE IQGAP2 IQSEC1 IRAK2 IRAK4 IRF2 IRF3 ISCA2 ITCH ITGA2B ITGA4 ITGAM ITGB5 ITM2C ITPK1 ITPKB ITPR1 ITPR2 ITPRIP JADE2 JAG1 JAGN1 JAK1 JARID2 JMJD1C JMJD4 JMJD6 JMJD8 JRK KALRN KANSL1 KANSL3 KATNBL1 KAZN KCNE1 KCNJ15 KCNN4 KCNQ1 KCTD10 KCTD17 KCTD20 KDM1B KDM2A KDM4B KIAA0319 KIAA0319L KIAA0513 KIF13B KIF21B KIF22 KIFC3 KIZ KLF3 KLF5 KLHDC1 KLHDC4 KLHL11 KLHL12 KLHL20 KLHL25 KLHL3 KLHL36 KLHL6 KLLN KMT2E KPNA5 KPNA6 KPNB1 KRT18 KRTCAP3 KSR1 LACTB LAMA5 LAMC1 LARS2 LASP1 LCK LCLAT1 LCORL LDLR LDLRAD3 LHFPL2 LIG1 LIMK1 LIMK2 LIN9 LITAF LLGL2 LMF2 LMLN LMNA LMNB2 LOXHD1 LOXL3 LPCAT4 LPIN1 LPP LRP5 LRP8 LRPPRC LRR1 LRRC1 LRRC20 LRRC37B LRRC41 LRRC47 LRRC56 LRRC8A LRRFIP1 LRSAM1 LSM2 LSM3 LSM5 LTA4H LTBP3 LTBP4 LUC7L3 LYPLAL1 LYRM4 MACF1 MACROD2 MAD2L2 MADD MAEA MAFK MAGI3 MAML2 MAML3 MAN1C1 MAP1LC3A MAP1LC3B MAP2K2 MAP2K5 MAP3K6 MAP4 MAP4K3 MAP7 MAP7D1 MAPDA MAPKAPK5 MARK3 MAST4 MAU2 MBOAT7 MCCC2 MCF2L MCPH1 MDC1 ME1 MECR MED21 MED4 MEGF6 MEGF8 MEN1 MERTK MEST METAP1D METAP2 METRNL MFHAS1 MFN2 MGAT4B MGAT5 MGLL MGMT MGRN1 MGST2 MICAL2 MICAL3 MICALL2 MIOS MIS12 MITF MKLN1 MKRN2 MLEC MLLT3 MLST8 MLXIP MMP25 MMP8 MMRN1 MOB3A MON2 MPI MPLKIP MRC2 MREG MRFAP1 MRPL11 MRPL17 MRPL4 MRPL43 MRPS18A MRPS22 MRPS31 MRRF MS4A1 MS4A4A MSANTD3 MSANTD4 MSC MSI2 MSL2 MSRA MT1F MTCL2 MTFR1 MTG2 MTHFD1L MTIF2 MTIF3 MTSS1 MTURN MTUS1 MTX1 MTX3 MVB12B MVD MX1 MXI1 MYADM MYBPC3 MYLK MYO18A MYO1C MYO5A MYO7A MYO7B MYO9B N4BP2 NAB2 NABP2 NADK NADK2 NAGS NAIP NANP NAPB NAPG NAT9 NBAS NBEA NBEAL2 NBPF3 NCALD NCAM1 NCAPG2 NCEH1 NCF1 NCKAP1L NCKAP5L NCKIPSD NCLN NCOA1 NCOA2 NCOA3 NCOR1 NCOR2 NDE1 NDFIP2 NDUFA10 NDUFA12 NDUFA5 NDUFB4 NDUFB9 NDUFS6 NDUFV3 NEDD4L NELFE NELL2 NEMF NEU1 NEU3 NFATC1 NFATC2 NFE2L1 NFIA NFIC NFRKB NGDN NHLRC3 NINJ1 NINJ2 NLE1 NLN NLRP1 NLRP2 NOD2 NOL9 NOM1 NOTCH1 NPHP4 NPLOC4 NPR2 NQO2 NR3C2 NR4A2 NRDE2 NREP NRL NRP1 NRROS NSD1 NSMCE1 NSMCE2 NSUN4 NT5C3B NT5DC3 NT5E NUB1 NUBP1 NUCB2 NUDT1 NUDT13 NUDT15 NUGGC NUMBL NUP210 NUP43 NUP50 NXPE3 OCEL1 ODF2 OLA1 OSBP2 OSBPL3 OSBPL5 OSBPL8 OSGIN1 OSTM1 OTUD4 P4HTM PABPC1L PACS1 PACS2 PAFAH1B3 PALS1 PANK2 PANK4 PANX2 PAPSS2 PARD3 PARN PARP14 PARP4 PARS2 PARVB PASK PAX5 PAXIP1 PBX1 PCBP3 PCCA PCDH9 PCGF3 PCGF5 PCM1 PCNT PCSK7 PDAP1 PDCD2L PDCL PDCL3 PDE1B PDE4B PDE6B PDGFD PDP2 PDXDC1 PEAR1 PELI2 PEPD PER3 PES1 PEX39 PFKP PGAM1 PGAP1 PGBD2 PHACTR2 PHACTR4 PHF10 PHF12 PHF2 PHF20 PHF21A PHGDH PHRF1 PI4KA PIAS4 PIDD1 PIEZO1 PIGK PIK3C3 PIN1 PITPNM2 PJA2 PKIA PKP4 PLA2G6 PLBD2 PLCB1 PLCB3 PLCD3 PLCG2 PLCH2 PLCL1 PLD3 PLD4 PLEK PLEKHA1 PLEKHA2 PLEKHA3 PLEKHB1 PLEKHF1 PLEKHG1 PLEKHG5 PLEKHM1 PLIN3 PLK1 PLOD1 PLSCR1 PLTP PLXDC2 PLXNA2 PLXNA4 PLXNB2 PMEPA1 PMF1 PNKD POLD2 POLE POLR2A POLR2E POLR3B POLR3C POLR3E POR PPARGC1B PPFIA4 PPFIBP1 PPFIBP2 PPHLN1 PPIE PPM1A PPM1F PPM1H PPP1R11 PPP1R12A PPP1R12B PPP1R26 PPP2R2B PPP3CA PPP3CC PRCP PRDM10 PRDM11 PRDM15 PRDM2 PRDX3 PRKAG2 PRKAR1B PRKAR2A PRKAR2B PRKCB PRKCD PRKCH PRKCI PRMT7 PROSER1 PROSER2 PRPF40A PRPF8 PRPSAP1 PRPSAP2 PRRC2B PSMA5 PSMB1 PSMB2 PSMB7 PSMD4 PSMG4 PTBP1 PTCD3 PTDSS1 PTEN PTGDR PTGES3 PTGIR PTK2 PTK2B PTK7 PTP4A3 PTPN18 PTPN4 PTPN6 PTPRA PTPRK PTPRM PTPRN2 PTPRO PUM1 PUM2 PWWP2B PXK PXN PXYLP1 PYGM QDPR QSOX2 QTGAL QTMAN QTRT1 R3HDM1 R3HDM2 RAB10 RAB11B RAB11FIP3 RAB27B RAB32 RAB35 RAB3GAP2 RABGAP1L RABIF RAD18 RAD23B RAD51B RAE1 RAF1 RALGAPA1 RALGAPA2 RALGAPB RAP1B RAP1GAP2 RAPGEF1 RAPGEF2 RAPGEFL1 RASA3 RASGRP3 RASSF1 RASSF2 RB1CC1 RBAK RBCK1 RBM23 RBM26 RBM28 RBM33 RBM39 RBM47 RBM4B RBMS2 RBPJ RCAN1 RCAN3 RCC1 RCL1 RDH13 RDX RECK RECQL5 RER1 RERE RETN REV1 REXO1 RFC4 RFK RFX2 RFX3 RGL1 RGS12 RGS3 RGS6 RGS9 RHBDD2 RHBDF2 RHOT1 RIN3 RING1 RINL RNASE2 RNASEL RNF122 RNF144A RNF145 RNF157 RNF170 RNF19B RNF213 RNF215 RNF217 RNF220 RNF26 RNF38 RNF4 RNF44 RNGTT RNH1 RNLS ROCK1 ROCK2 RPA1 RPH3AL RPL27A RPL28 RPL34 RPL36 RPL8 RPP14 RPP38 RPRD1B RPS10 RPS13 RPS6KA2 RPS6KA5 RPS6KB1 RPTOR RTCA RTF1 RTN1 RUFY3 RUFY4 RUNDC1 RUNX1 RUVBL1 RYR1 SACS SAMD12 SAMD4A SAMD9L SANBR SAR1A SARM1 SART3 SASH1 SBNO1 SCAI SCAP SCARB1 SCML4 SCPEP1 SDC3 SDCBP2 SDF2 SDHC SEC13 SEC22C SEC23B SEC61A1 SEC63 SENP7 SEPHS1 SERGEF SERINC2 SESN1 SETBP1 SFSWAP SFT2D3 SFXN2 SFXN3 SFXN5 SGSH SGSM1 SH2B2 SH3BP4 SH3BP5 SH3PXD2A SH3RF1 SH3RF3 SHC1 SHCBP1 SHISA5 SIDT1 SIDT2 SIK2 SIKE1 SIN3A SIPA1L2 SIRPG SKAP1 SKI SKIC2 SLA2 SLAMF6 SLAMF7 SLC12A6 SLC12A7 SLC12A9 SLC15A2 SLC16A13 SLC20A2 SLC22A17 SLC23A2 SLC24A1 SLC24A3 SLC24A4 SLC25A16 SLC25A24 SLC25A42 SLC27A1 SLC2A5 SLC2A9 SLC30A5 SLC35B1 SLC35D4 SLC37A1 SLC39A11 SLC39A8 SLC3A2 SLC41A3 SLC45A4 SLC50A1 SLC6A6 SLC7A5 SLC8A1 SLC9A8 SLCO3A1 SLFN11 SLIT1 SLX9 SMAD2 SMAD3 SMAP2 SMARCA5 SMC5 SMG5 SMG6 SMG9 SMTN SMU1 SMYD3 SMYD5 SNAI3 SNAP23 SND1 SNED1 SNRNP200 SNRNP25 SNTA1 SNTB2 SNX10 SNX18 SNX2 SNX20 SNX22 SNX29 SOAT1 SOD2 SP140 SPAG9 SPATS2L SPG7 SPIDR SPOCK2 SPPL3 SPRY2 SPSB1 SPTBN1 SRD5A1 SRD5A3 SREBF2 SRGAP3 SRM SRP68 SRPK2 SRSF8 SS18 SSB SSBP2 SSBP3 ST14 ST3GAL1 ST3GAL4 STAB1 STAMBP STARD3NL STARD4 STARD7 STAT6 STAU2 STIM2 STK11 STK3 STK32C STK4 STK40 STX2 STX8 STXBP1 SUB1 SUGP2 SUN1 SUN2 SUPT3H SWAP70 SYNE1 SYNE2 SYNJ2 SYNPO SYNPO2 SYTL1 TAF15 TAF1A TBC1D1 TBC1D10A TBC1D14 TBC1D16 TBC1D19 TBC1D2 TBC1D22A TBC1D4 TBC1D8 TBCA TBCD TBCEL TBL1XR1 TBX21 TBXA2R TBXAS1 TCEA3 TCF20 TCFL5 TCOF1 TEP1 TERF1 TERF2 TFB1M TFG TFR2 TFRC TG TGIF1 TGOLN2 THADA THBS3 THEMIS THOC5 THOC7 THTPA TIAM2 TICAM1 TIMM21 TIMP2 TINF2 TIRAP TJAP1 TJP3 TKT TLE2 TLE4 TMC6 TMC8 TMED9 TMEM134 TMEM144 TMEM161B TMEM167A TMEM184B TMEM192 TMEM245 TMEM260 TMEM63C TMEM9B TMTC4 TNFAIP3 TNFRSF4 TNIP1 TNK1 TNRC18 TNRC6B TNS3 TNXB TOP1MT TOR2A TOR3A TOX TPCN1 TPK1 TPPP TPRG1 TPT1 TRADD TRAF3IP2 TRAF5 TRAM1 TRAPPC12 TRAPPC9 TRIB1 TRIM24 TRIM25 TRIM26 TRIM33 TRIM38 TRIM44 TRIM62 TRIM7 TRIO TRIT1 TRMT44 TRPM6 TRPS1 TRUB1 TSEN15 TSHZ2 TSPAN15 TSPAN17 TTC19 TTC21B TTC24 TTC7B TTL TTLL11 TTLL12 TTPAL TTYH3 TUBA1C TUBA4A TUBG2 TUBGCP2 TUFT1 TWF1 TXLNA TXN2 TXNDC11 TXNL4B TYK2 TYW1B TYW3 U2SURP UBAC2 UBAP2 UBE2D3 UBE2E2 UBE2F UBE2I UBE2J2 UBE2L3 UBE2O UBE3B UBE4B UBIAD1 UBL3 UBN1 UBQLN1 UBR4 UBTD1 UCK1 UGP2 UHRF1 UQCRC1 USF1 USF2 USP12 USP13 USP22 USP28 USP33 USP36 USP40 USP42 USP48 USP6NL UST VANGL1 VAT1 VAV1 VCL VCP VDAC1 VDAC2 VEZT VIM VOPP1 VPS13B VPS26A VPS37B VPS51 VPS52 VPS53 VWA7 VWA8 WBP11 WBP1L WDHD1 WDR11 WDR37 WDR90 WDR91 WIPF2 WIPI2 WNT10B WWOX XAF1 XPNPEP3 XPO6 XPO7 XXYLT1 XYLT1 YBEY YKT6 YTHDF1 YWHAZ ZBED5 ZBED8L ZBP1 ZBTB1 ZBTB16 ZBTB2 ZBTB22 ZBTB4 ZBTB43 ZBTB47 ZBTB9 ZC3H12D ZC3H4 ZC3H7B ZC3HAV1 ZC3HC1 ZCCHC14 ZDHHC11B ZDHHC14 ZDHHC2 ZDHHC21 ZFAND1 ZFAT ZFP62 ZFR ZFTA ZFTRAF1 ZFYVE28 ZHX3 ZKSCAN4 ZMAT3 ZMYND10 ZMYND11 ZMYND8 ZNF140 ZNF202 ZNF227 ZNF236 ZNF25 ZNF254 ZNF28 ZNF282 ZNF292 ZNF317 ZNF324 ZNF354C ZNF383 ZNF430 ZNF431 ZNF445 ZNF460 ZNF467 ZNF493 ZNF525 ZNF546 ZNF562 ZNF565 ZNF583 ZNF589 ZNF608 ZNF621 ZNF66 ZNF682 ZNF687 ZNF708 ZNF710 ZNF736 ZNF764 ZNF789 ZNF793 ZNF823 ZNF827 ZNF845 ZNF862 ZNF90 ZNF93 ZNRF1 ZP3 ZSCAN25 ZZZ3
